Paper: PMC11315929
Gene lists read by software from the paper's tables and supplementary files (Rummagene). Names were converted to human gene symbols, whatever the organism studied; row order is not kept.

Column: 44319_2024_184_MOESM1_ESM.pdf-1-Unnamed_0
Genes (21): ANLN, AURKA, BUB1B, CENPF, CEP170, CEP85, CEP97, CHAMP1, EML4, INCENP, KIF14, KIF23, KIFC1, MACF1, MAP1A, MAPRE2, PLK1, SASS6, TBCB, TTLL12, TUBA3C

Column: 44319_2024_184_MOESM1_ESM.pdf-2-Unnamed_0
Genes (39): ADAR, AIMP1, APOBEC3B, CARS1, CPSF2, CPSF7, CTCF, CWC15, DDX3Y, FMR1, FUS, ILF2, ILF3, MED1, MED12, MPHOSPH10, NUDT21, PABPC4, PHAX, POLDIP3, POLR2A, PRPF31, PRPF38B, RBM22, RPRD2, RTF1, SCAF4, SIN3A, SNRNP70, TTF2, WARS1, WDR33, WDR36, ZBTB35, ZNF148, ZNF207, ZNF280C, ZNF609, ZNF687

Column: 44319_2024_184_MOESM4_ESM.xlsx-CYPA-BioID_Gene_List-Ensemble_gene; 44319_2024_184_MOESM4_ESM.xlsx-CYPA-BioID_Gene_List-Gene_Symbol; 44319_2024_184_MOESM4_ESM.xlsx-CYPA-BioID_Gene_List-HGNC
Genes (467): ABCD3, ABLIM1, ACBD3, ACOT1, ACTR3, ADAR, AFAP1, AFTPH, AIMP1, ALDH18A1, ALYREF, ANAPC4, ANKRD50, ANLN, ANP32E, AP1G1, AP2B1, APBB1, APOBEC3B, ARFIP1, ARHGAP1, ARHGAP21, ARHGAP35, ARHGDIA, ARID1A, ARID1B, ARID2, ASAP1, ASPM, ASPSCR1, ATG3, AURKA, AZGP1, BAIAP2L1, BAZ1A, BLM, BMS1, BPTF, BRD7, BRIP1, BRIX1, BUB1B, BZW1, C1orf198, C1orf52, CALML5, CAMSAP1, CAPRIN1, CARS1, CASP14, CASP3, CAST, CCDC174, CCDC22, CCDC6, CCNA2, CCNK, CCNL1, CD44, CDC37, CDCA3, CDCA8, CDK12, CDK2, CDK7, CDKAL1, CELF1, CENPF, CEP131, CEP170, CEP43, CEP85, CEP97, CHAMP1, CHD1, CHD8, CHMP5, CIAPIN1, CIC, CKAP2L, CLASP1, CLIC4, CLIP1, CMTR1, COLGALT1, COMMD8, COPS5, COPS7A, COPZ1, CPSF2, CPSF7, CRMP1, CRYBG3, CSRP1, CSTA, CSTF3, CTCF, CTNNB1, CTNND1, CTSD, CTTNBP2NL, CUL5, CUX1, CWC15, CYFIP1, DAB2, DCP1A, DDB1, DDX39B, DDX3Y, DHX40, DHX8, DIDO1, DLG5, DNAAF2, DNAJC17, DNAJC2, DNAJC21, DNAJC8, DRG2, DSC3, DST, DVL2, DYNC1LI1, DYNC1LI2, ECPAS, EEF1B2, EIF2S1, ELAC2, ELP4, EMD, EML4, EP400, EPB41, EPB41L5, EPS8L2, ERBIN, ESCO2, EXOC3, EYA3, FAM50A, FBL, FBXO30, FCHO2, FDXR, FHOD1, FKBP3, FMR1, FOXK2, FUBP3, FUS, GABPA, GATAD2A, GNAI2, GNB2, GOLGA2, GOLGA4, GPATCH11, GPHN, GRHPR, GSTO1, GTF2A1, GTF2E1, GTF2F2, GTSE1, H2AC12, HAL, HBA1, HBA2, HBB, HDAC2, HDGF, HDGFL2, HEATR1, HGS, HIP1R, HMGB1, HMGXB4, HMMR, HNRNPAB, HNRNPC, HNRNPDL, HNRNPH1, HNRNPH3, HSD17B10, HSD17B4, HSDL2, IGF2R, IK, ILF2, ILF3, ILKAP, INCENP, INTS9, IRF2BPL, ISG20L2, ITGB1, ITSN1, JUN, JUNB, KANK2, KANSL3, KDM2A, KIF11, KIF14, KIF23, KIFC1, KNL1, KPNA5, KPRP, KRR1, KRT3, KRT31, KRT33A, KRT6B, KRT73, KRT83, KRT85, LARP4, LBR, LIG1, LIMD1, LLGL1, LMNB1, LRCH1, LRRC59, LSM14B, LYPLA2, LZIC, MACF1, MAP1A, MAP2K1, MAP2K3, MAPRE1, MAPRE2, MASTL, MECP2, MED1, MED12, MEF2D, MIDEAS, MISP, MLH1, MLLT1, MNAT1, MOCS2, MPG, MPHOSPH10, MPHOSPH8, MRTFA, MSH2, MTA2, NACA, NAMPT, NANP, NBN, NCBP3, NCCRP1, NCOA6, NDRG1, NECAP1, NECAP2, NECTIN2, NES, NEXN, NF2, NFIC, NFKBIE, NOL10, NOL6, NSA2, NUCKS1, NUDT21, NUMB, OSBPL8, OSBPL9, PABPC3, PABPC4, PAK4, PARK7, PCMT1, PCNA, PDCD6IP, PDE12, PDIA3, PEPD, PEX14, PFKM, PGAM2, PGD, PHAX, PHF3, PIH1D1, PIP4K2C, PKP1, PLEKHA5, PLOD3, PLPBP, PML, PMS2, PNP, POLA1, POLDIP3, POLH, POLR2A, POLR2B, PPIB, PPID, PPP1CB, PPP1R12A, PPP1R2, PPP2R2A, PPP6R3, PQBP1, PRCC, PRDX6, PREP, PRKAR2A, PRMT1, PRMT7, PRPF31, PRPF38B, PRR11, PSIP1, PSMA4, PSMC5, PSMD12, PSMD4, PSMD8, PSME3IP1, PSPC1, PTPN23, PUS7, PXN, RAB11FIP5, RAB3GAP2, RAB5C, RAC2, RACGAP1, RALY, RANBP9, RAPH1, RBM22, RBM33, RELA, REPS1, REXO2, RFC4, RFX1, RIF1, RIN1, RIPK1, RPF2, RPL11, RPL23A, RPL32, RPL36A, RPRD2, RPS7, RRM1, RRM2, RSBN1, RSRC1, RTF1, SAFB, SAMD9, SAP130, SARNP, SASS6, SBSN, SCAF4, SCML2, SCYL2, SDAD1, SDCBP, SEC16A, SEC24A, SEC31A, SERPINB12, SERPINB3, SET, SH3PXD2B, SIX4, SLC1A5, SLC25A6, SLC4A1AP, SLX9, SMAP1, SMARCA2, SMC2, SMPD4, SMTN, SNRNP70, SP100, SPAG5, SPC24, SPDL1, SRBD1, SRRM2, STAG1, STAM2, STEAP3, STEEP1, STK10, STK38, STRN, STRN3, SUGP2, TACC1, TACC3, TAGLN, TANC1, TBC1D22B, TBCB, TCF20, TFG, TFRC, TIGAR, TIPRL, TLE3, TLN2, TNRC6B, TNS3, TP53BP1, TP53BP2, TPM2, TRAP1, TRIO, TRMT1L, TRMT6, TSC22D4, TTC4, TTF2, TTLL12, TUFM, TXN, TXNDC9, TYMS, UBA2, UIMC1, USP28, USP36, USP7, UTP4, VAPB, VASP, VDAC3, VRK2, WARS1, WASHC2A, WDR33, WDR36, YEATS2, YTHDF3, YWHAB, YWHAE, ZBTB35, ZC3H4, ZFP91, ZFYVE16, ZHX3, ZMYND8, ZNF148, ZNF207, ZNF280C, ZNF609, ZNF687
